Paper: PMC7397870
Source: Rummagene, which extracts columns of genes from supplementary tables. Genes are given as human symbols even where the study used another organism, and not in the table's order.

Column: supp_gr.257352.119_Supplemental_Table_S1.xlsx-Supplemental_Table_S1-Unnamed_2
Caption: Supplemental Material
Genes (1738): NUTM2G, TRIM2, PARP14, DIP2C, ANAPC2, PPP1CC, CHRNE, TLR5, EXOC3L2, MUC15, MOGS, USP53, PROZ, PXMP2, LCOR, PFN2, MRPL54, ZNF75D, FBXO47, DHRS1, CAPSL, UBR7, CXorf51A, RPL23A, RPS14, VAPB, GDF9, SNAPIN, ACSM2B, TSPAN7, HES6, SIL1, GH2, SPC24, GPRC5A, KCNE4, TAP1, NPEPL1, RPL22L1, ATP6V0E1, RPL32, SCN8A, CCT8, ACTR5, SNX16, MRPS21, UXT, RPUSD4, ALKBH6, CLCN2, NAALADL1, HARBI1, SCRN2, SMN2, HNRNPM, ARHGAP19, UBP1, HEXIM1, ZNF586, PTTG1, SAMD14, ZKSCAN4, PCGF1, RNGTT, NSFL1C, MYRF, NF1, TRAPPC6A, SFT2D3, LYLDT1, KCNB2, GSS, NISCH, ULBP1, PNMA6A, UBXN2B, MEDAG, SRP19, LDAF1, ADSL, CFAP418, SCCPDH, PRSS58, SMDT1, ZNF354B, PDIA5, PCIF1, LDHAL6A, TINF2, VMP1, EIF5A, ABI1, MLF2, REC114, HORMAD2, POU4F3, E2F1, FARP1, SPN, SPRED2, KIF11, CRTC2, SIN3B, PRR23D2, PNMA1, PGGT1B, DPF3, TANC1, LSR, CWF19L2, UGCG, EIF4E3, SHCBP1, WSCD2, RBM23, CFAP126, WDR53, MIER2, C20orf96, NEURL4, DGUOK, OR5K1, NIPAL2, CNGB1, DNAJC22, WDR74, SLTM, MICAL1, IL17RD, RIPK1, KCTD5, NAGPA, TRIM41, TRIM16, TRNAU1AP, PRB3, CLDN17, PIKFYVE, IDH2, HPX, MCCC1, SLC39A4, C7orf33, NSF, MTA2, TNFRSF17, ABCC2, AFG2B, PTTG1IP, PIK3R5, TPCN1, CARM1, SENP6, MANSC1, TNNI3, MEI1, MAP3K1, LAMTOR3, TMBIM4, SLC25A43, SMS, RNF25, ANKDD1A, ABHD5, CKS2, PEPD, DMRTC1, UBAP1, PHKB, CNTNAP3B, TFAP2A, MAPK6, ZNF606, TMEM236, COIL, TMEM267, MAN1B1, SAXO4, NHLRC3, HAS2, GOT1, UBFD1, AGER, ARL1, BTBD10, MRPL9, PADI4, CNNM3, PIAS2, MKLN1, DIP2B, MRPL52, IL2RB, EML6, EFEMP1, MRPS22, LGI2, ARFGAP2, FASTKD3, DRC8, MYNN, FAAH2, RABEP1, LMBRD1, TOMM6, RBBP7, GTF2I, RAB43, ABI2, CYP2W1, OSBPL11, NUP188, MMP1, CC2D1A, DDX47, NTPCR, CCNL2, SSH2, PLA2G3, FOXO3, SPINK2, UBE2O, GTF2IRD1, DCAF10, ACBD5, NTMT2, HORMAD1, WDR26, TBK1, PUS10, MTPAP, AMMECR1, CCDC126, F2, HES5, MIX23, ASPSCR1, PHF5A, DRC5, EXO5, CCDC69, CAMK2D, CCT6A, SLC35E1, SLC26A4, MISO1, AKAP17A, ABAT, ATL2, GALNT3, MBD3L1, EHD1, KLHDC2, TOMM34, NEDD1, SCAND1, CLCN6, ZBTB7A, GABRE, ITPRIPL1, HGD, IBA57, PHF1, GTF2IRD2, TACC1, CLEC5A, PLK5, CRISP2, CST3, WDR44, NPAS1, TSLIG2, PIAS1, HLA-DRA, AAGAB, MBP, ZNF557, METTL25, CSF3R, DMRTC1B, TBC1D10A, CNP, TBX10, PSMA8, ASPH, SERPING1, ARNT2, DPM2, ZNF891, S100A8, PIGU, TEX13B, FAU, BTBD1, SPIRE1, RPS27A, KRABD3, ZNRF3, PHGDH, RNF121, ISOC2, TRMT11, ALG10, TAF13, PFDN4, IGFALS, TMEM101, FUS, KLHL27, BRS3, NXPH3, ZNF264, OLFM3, CLDN7, OGT, MRPL35, BOLA3, MYH10, PPP2R3A, ALOXE3, PNKD, PPP1R2, GOLGA8H, TXN2, S100A3, BEND6, ZNF597, CCDC50, NR2C1, DNAJC14, BTBD6, SAMD12, ERMN, RABEP2, PEX13, ADRB3, DLEU7, ZNF395, INO80C, MRPL45, SYNJ2, BMAL2, SCN2B, XPO7, NGDN, PHTF2, SYT12, ZNF320, PURA, IMPA1, NME3, HP1BP3, PORCN, SPPL2C, PON1, CASP8AP2, VEPH1, PPP4R1, RBM39, EDAR, CBARP, FNDC3A, MDK, RRH, DCDC1, DEFB104B, LZIC, MPZ, PADI1, CNGA3, FHOD3, KIF3C, WFDC3, DNAJB8, ZNF215, EFCAB7, C3AR1, HSH2D, MYH14, ZNF527, TM9SF4, PPHLN1, GOLGA8M, ODF1, OXCT1, RSBN1L, NDUFS2, CTCFL, DERL3, WDR13, C1orf115, TTPA, SUPT4H1, MRPL55, TRADD, SERTAD1, SIPA1L1, KIF22, KCNQ1, AKAP11, CENPW, ALG5, KBTBD7, AQP9, LRCH2, ANKRD34A, SYCE1L, SYNRG, LEO1, OTOS, DONSON, ACTR3, NPL, PBDC1, ZFP82, TSPAN6, LRRC36, RNF146, LIG1, LGALS1, PIK3C2A, CDRT15, SCAMP5, MRPS23, CTRC, REXO4, GZMB, SLC67A1, EIF2AK2, TRABD2B, MAP1B, RGR, TNFRSF12A, CABLES2, VPREB3, PCDHGA7, SRFBP1, FARSA, ZNF778, ZCCHC12, DR1, ACSS1, TMEM192, ORM1, SAP30BP, FAM186A, UGT1A6, QDPR, P2RY11, HECW2, WDFY1, TANGO6, UBE2V1, EIF3J, SCRN1, UTP15, PTGES3, RBM12B, GOLGA8J, SRD5A1, CDHR3, CPN2, ZNF528, MORF4L1, LACTB2, ZNF543, MYEF2, RSRC2, TRAPPC6B, SLC16A4, LRP12, MORC3, SPMIP10, NLRP14, COQ9, DBN1, SFR1, TG, TLE6, PRDX3, VPS37B, NME8, PPFIBP2, CEBPZOS, ZDBF2, CSH2, PSMG2, WDR83, PLCB1, VDAC1, IFNA8, GLYR1, PLEKHH1, TMPPE, ALG12, NBAS, GCDH, ZNF784, RAB4B, ZNF19, RBM22, CKMT1A, USP15, SUCLG2, UFC1, FAM180B, PALM2AKAP2, FBXO36, ZNF213, TARM1, RBX1, ZNF418, MED10, PSMB8, GON4L, CERS5, NSRP1, DSTN, STAT5A, MSRB2, NR2F2, FAM111B, TNFRSF9, NUTM2F, ACADL, NTM, TRIM23, APOH, MS4A7, PCDHGA2, EEF1E1, SPACA7, HELZ2, GPT, KLHL22, CAPN8, ACVR1B, EMG1, CENPT, RGS6, ZNF347, MROH7, TTR, COX4I1, DYNC2H1, SCN4A, CYP11B1, TUBGCP3, TCTA, FZD4, SLC22A10, UBE2L3, CACNA1E, FCER1A, TCOF1, ZMAT2, C19orf44, SPAM1, BARX2, HIGD2A, AKAP1, GYPE, MSTO1, LRRC4B, URGCP-MRPS24, ELP4, CASP5, KCNMA1, RMDN1, TNFSF15, PSMC5, ELL2, SLC39A8, PUS3, CACNA1A, GSG1, SEMA4A, VMA12, ZEB1, RHOG, IZUMO4, DCAF15, TRIT1, EIF2B5, RPEL1, TM2D1, MGST3, AOC2, PECAM1, CTTNBP2, ANAPC16, TMEM177, MRGPRF, MPI, GRPEL1, LRPPRC, GPBP1L1, ZNF740, DUOX1, RALA, DPH3, STK26, STMN2, CENPE, GANAB, RAB11FIP3, UBC, RNF114, NECAP1, TMEM165, GALK1, ABCD4, MBD1, NCAPD2, DRC10, FOXK1, NME6, PIP4K2C, ZNF677, ARFGAP1, TBX22, PPIL1, TMEM109, CCAR1, SELP, UCHL1, AK4, CPLX4, TARS2, TPH1, SI, ULK3, AMZ2, KIAA1191, GPATCH3, GTF2A1, RERG, UGT2A1, EEF2K, ALG10B, KLHDC1, IFNA5, SPEF1, DNAJC11, RICTOR, IGSF5, KRTAP10-10, TMED3, HEATR9, RNF168, LYSMD3, MTA3, GARIN5A, SLAMF7, ZNF805, FAM169A, RFPL4A, VEGFC, DSG2, PLP2, USE1, PKD1L1, ZNF292, TCL1B, HYI, PPP1R21, TP53I13, CCL3L3, SPATS2L, GYPA, DGKQ, MMGT1, PGS1, VPS52, HSPB3, PCM1, CLDN1, GOLGA8K, SLC25A39, ZNF121, DDX51, MRPL51, NQO2, ESCO2, NMT1, ARL8B, GKAP1, CD101, RSF1, EXOC4, IGFBP3, NFX1, ADAMTS9, ZBTB24, PLEKHA7, TP53INP1, SLC9A4, DYNLRB1, CFAP99, TFCP2, RPL11, LARS2, KCTD2, BMP3, PNN, CERS6, EMC6, KCNJ5, U2SURP, ABHD4, STK38L, DNAAF8, ALG11, POU3F4, ITGB4, TPPP2, CYP2D6, ZBTB6, CERS1, GOLGA8N, CLDN20, ADNP2, SP7, NOP58, SHD, CDAN1, CLEC19A, MDH1B, TMEM161A, MXD1, MFN1, EMC1, TUBGCP6, ERVH48-1, C12orf43, ATG3, XPO5, HVCN1, ULBP3, ADAMTS10, LOC102724594, RLN3, SLC25A13, GLIS2, AMT, HSD17B10, PGBD2, SHARPIN, BEX3, URB2, PARPBP, APOA4, RASSF5, BCAS2, ASPRV1, ZMYND8, SLC20A2, SLC26A8, RPP38, MTM1, BPNT1, OXCT2, SQSTM1, LMAN2, BBS1, CEP164, REG4, BBS2, NAIP, ACO2, ATP10B, SLC39A7, CHORDC1, PFDN2, TAF6, UBE2V2, ADAMTS19, CKMT1B, TSPAN16, PLIN1, CCDC13, KIAA1328, C1GALT1, DRC4, BTNL3, CLEC2D, RARB, ZNF426, PCDHB10, DNASE2, RFX3, SERPINF1, ASF1B, ENTPD4, SLC25A20, SLC39A1, CMTM5, FAM9C, ZNF648, TTC22, PHF11, CDH5, PRKCB, ART5, EVPL, POU3F2, CNNM1, CSAD, OPCML, ZNF251, BAALC, SCN5A, DNPH1, PSMB5, ZC3HAV1L, SPATA4, KNSTRN, RASGRF1, SERPINI1, TTC33, CDHR2, RAB10, POLR3E, TFB1M, MGAM2, RCL1, PPP2R1B, ZBTB45, CCDC9, PSMF1, MRM2, PI4KA, TNK2, TOMM70, CTC1, ACAT1, KIF1C, POLE3, TCAP, GOLGA7B, RFPL3, COPE, SNX2, TPGS1, TCEAL7, ZNF575, FNDC1, GLRA3, VAPA, PMPCA, LEMD3, ZNF443, INPP4A, FIGNL1, UGT3A2, CRTAC1, GBP1, WARS2, SERPINE1, GPATCH1, IER3IP1, SULT1C4, NDUFC1, GAL, ZNF202, TIMM50, CDCP1, APPBP2, TMTC4, WDR91, NEDD4, RPL31, ZSCAN31, GLG1, SNX3, FANCC, RPP40, TRIM21, EXOC8, ZNF587B, HINT3, PPP1CB, NFU1, PPIE, LIMCH1, ZNF354A, CDK4, COA6, RNASE13, TEX9, SERPINB7, TRIM34, HIPK1, WBP4, MAP6, PLEKHG5, FNIP2, TIRAP, AGAP2, DUXA, FZD1, ING5, PHYHD1, LNX1, HS3ST3A1, THRSP, WWP2, ZNF790, LRRC28, FMOD, EIF5AL1, CHML, CASC3, LSM7, ISCA2, MYO18B, MCEE, SART3, MZT2B, LGALS9B, LDHB, ANXA10, RNF175, MAML3, FABP6, SPP2, SLC25A31, FCHSD2, TERF2, TSC1, PPP1R8, LRCH1, NLRP11, ARHGDIA, ORM2, MAD2L1, FGF12, RNF141, ZNF622, DCK, OARD1, PDCD6IP, ACSL6, MAGEA8, DESI2, NPAT, TMIE, GYPB, BCL2L11, SORL1, PHPT1, SLC6A8, ZNF2, SPINK13, PEA15, MTCP1, SMG8, SESN1, TMCO4, COMMD10, PAM, TTC7A, NAT10, MSX2, RAB32, SPINT1, SYPL1, ZP2, ZFHX2, CST6, MBIP, ALPK1, NEK6, HLA-A, TNFRSF10A, UBE2D4, RDH14, RCHY1, RAB33B, VWC2L, JAK3, GLMN, SMC5, KLHL7, CASP2, SAFB2, PDYN, IRF2BP2, PDE1A, PRMT1, RNPC3, PTGDS, MAPK3, STAT3, IFT140, SMN1, MYCBP, ZSCAN4, TMEM213, RAB5A, TPT1, GPD2, MAPK8IP2, COQ10B, DNAJC8, MRPL10, EPHB3, SPATA24, UQCC1, DOK5, ZBTB7C, SPACA6, METTL21A, UBB, LYRM2, CAPZA2, IFT70A, ACP2, STX8, CD8A, ADAM21, NUGGC, KCTD3, SLC34A2, ATXN2L, SPCS2, PYM1, GBP7, TIGD6, SACM1L, DDX39B, NPFFR2, GBP3, RNF214, MBOAT1, DHODH, DNAJC15, PPP1R18, GABRA6, HIPK3, HAT1, P3H3, KLF11, CRIP2, RAET1G, EPHX4, CPT1A, MPPE1, FMO1, SUPT20H, RPS2, LIN7C, SMC2, CHST10, MED6, GTF2IRD2B, DNAL1, ATE1, CHD7, FAM8A1, LEMD2, KBTBD6, CCRL2, PDCL2, METTL1, SMYD5, ZNF165, DOLPP1, KDR, GZMH, BKGD, MAEA, C22orf15, UTP6, MOSPD2, ZNF558, ATG12, TIGD1, LRPAP1, CEP70, SYS1, RAB3IP, NFKB1, CHN1, ARL5A, MRRF, POU2F1, TTC23L, SUCLA2, DOK6, RAB15, GGT7, RMI2, MAPK8IP1, CCDC185, STK39, DNAJC7, CERS3, NUP133, APC2, BTK, FAM76A, TMED9, RUVBL2, KIF2A, POGZ, PSMG1, NKX3-2, TRIM71, FBF1, SHCBP1L, PRR23D1, GGA3, SPINK4, GFM2, SSR4, TRMT13, TMEM256, CDV3, C17orf100, NFASC, TCAIM, FBXO28, PKN1, GPX6, CITED2, OCIAD2, C1orf141, GOLGA8R, TUFM, CHSY1, HRH2, ZNF263, AIP, GPC3, PAICS, TMSB10, KRTAP10-2, PIAS3, APLP2, RCC1L, FAM90A1, SPRYD4, NUP62CL, LRRC14, SLC20A1, EMC3, RPAIN, CETN1, MED21, FBXO45, MPV17L, NDUFS4, IMP4, NPC1L1, FMO4, WDR48, CYFIP1, SLC44A3, VPS33A, KMT2A, CSNK1A1, ATP11C, DDA1, CRTC1, FIGNL2, DNAL4, BUB1B, RANBP3, SLC35E3, RFPL2, TREML4, DNAAF1, ZNF841, RPAP1, PLAC8, PARP1, UPP2, HPGD, NHLH1, BCAT2, SARS2, SPTLC1, NDUFA13, TBC1D32, DNAJB9, ABCB7, DAPL1, GPR62, AFF1, NAPRT, RASGRF2, TMEM87A, WDR81, SAMD8, RBBP9, ETNK2, OTOR, CNTNAP3, LEP, GRWD1, DDX31, SDF2, CRAT, HMGB3, GPN2, CTH, CCDC107, SNX1, ZNF415, CCNH, PWWP2A, UBR2, PARP15, MRPL37, KLHL8, PRRG3, LGALS3, RNF182, SLC37A3, ERP44, ZMYND11, CA1, PRNP, UBR1, TBATA, SPATA45, ZNF436, MOGAT3, CEP162, UGDH, UBLCP1, DENR, ZNF814, CACNA2D1, FAM227B, TP53RK, HFM1, EIF4A3, GTPBP8, LMF2, NICOL1, FBXL12, RNF113A, EFNA3, MRPL50, ARFIP1, FBXO44, ETF1, UPK1B, CHD4, CAPN13, NDC1, BRAF, ZNF534, AK2, REG1A, NUTM1, NPAS3, AARSD1, VPS13D, DEDD2, CALML4, RPL13A, TTC31, TMEM11, DNAJC5B, FDXACB1, EEF2KMT, TMEM223, MANEA, RHOA, TEKT1, TCERG1, CNTN5, PRDX2, ACTR3B, MYL7, MTCH2, GPR162, GBP5, EP400, USP4, NUP205, PXMP4, NOL11, ADK, SYT14, GH1, DCAF12, SEMA3D, P2RY8, TOMM22, SLIRP, CMYA5, EGR1, LTAP1, PDSS1, CCDC137, CD5L, CCL3, SCNN1B, IDO1, TBX18, PCGF2, COX20, SRP72, MOB3C, BBIP1, BCHE, SLC22A9, FAM86B1, GCA, TNFRSF18, ECT2, DBT, ASB2, KATNBL1, ZNF397, WBP1, HS6ST2, WNK3, LANCL1, IL22, CPNE3, GAS2L1, GPKOW, DUSP16, ZBTB1, ZNF324, TAB1, ZNF316, F8A1, ST20-MTHFS, DDX1, RIC3, UQCC2, LRBA, UBE2T, TGM2, IRF6, ANK3, ZNF341, GLIS1, REV3L, COX7A1, IFI44, CFAP36, ALDH8A1, HIRIP3, MRPL34, ZNF26, UPP1, PURB, DHTKD1, NRL, LMCD1, PRR4, TMEM210, NAPG, WFDC10A, MAP1S, RARS2, RAC2, MTHFS, DNAJC2, MRPL44, KRR1, MMADHC, CEP68, RHOQ, DEFB104A, POLR1C, PHC3, CAP1, RAB21, CPSF6, CDRT15L2, TXNRD2, EIF3K, ANKAR, CFAP58, PIPOX, SEMA3C, ARID1A, MAP3K12, AHSP, RANBP10, SUGT1, CCL26, PDCL3, MRPS18A, ANXA3, STAU2, CYB561D2, LEFTY1, FBXL6, LILRA5, DHH, TLL1, NDUFA7, CCDC40, PROM1, SMG6, C2CD3, BCKDHB, ZNF517, APEX2, SMARCC2, YIPF3, ERI2, TNFRSF10C, GCSH, SAMD9, MAPRE1, ABHD14B, ZNF547, HSF4, TNFSF10, TMEM218, CAMK2A, GIMAP7, PMCH, PTGIR, TMEM255A, INTS12, IDH3G, UBXN7, TMPRSS2, C1QTNF3, LY96, TCEAL8, MRPS5, ELL, SLC25A17, CCDC59, SURF1, ZNF560, MAP2, DGKH, CPNE1, C1orf198, PDE3A, RBM47, UPK1A, WSCD1, CXorf51B, LGALSL, ZNF214, PSMD11, ITGA2B, LYRM4, COPS7B, SLC38A12, PUF60, RGS12, SLC22A17, DDX39A, ACSM1, SNTA1, CLGN, ZSCAN5A, TAS2R38, CFAP54, CCZ1B, EHBP1, RAB38, RCCD1, POLDIP3, MAP4, IFNA1, ZFP90, EWSR1, MS4A6A, SNW1, CCS, CCZ1, TERF1, GBP2, C5orf46, RAB8B, COX7B, RNF170, POFUT4, C19orf67, NUDT9, WDR20, ZNF717, FBXO21, IMMP2L, ZNF672, MAF, CSHL1, KCNU1, GNGT2, PLPPR1, GPR173, SPATS1, KAT2A, RAB3GAP1, SZT2, DPEP2, SEC16A, KDM5A, KCNMB2, PRRT2, SAFB, NAB1, PRKAA2, MMP13, FAM180A, ZNF561, CNOT9, PGRMC1, CREBBP, NDUFB8, SPINT2, ZCCHC18, RPN2, SLC4A3, TMEM115, ATRAID, ICAM3, DPYS, ARL8A, PTN, RFX6, TAGLN2, ADCY4, CHN2, VBP1, CEP128, PHF8, EIF4E, CSTF2, UBA52, ICAM1, SNX27, ZFAND6, NUP210, TMOD3, LPGAT1, OGFOD2, GTF2B, TRPV4, PPP6C, CHLSN, KNDC1, FASTKD4, IQCH, NDUFAF1, BLVRB, CHEK1, ZKSCAN3, NOLC1, RNF186, PRPF38A, STAT2, TRAF3IP3, TAF5, HIF1AN, SREK1IP1, ASTN1, RCAN1, RLIG1, LMAN1, HOXA9, CAP2, ADAD1, HSD17B14, MICALL1, TBC1D25, AMIGO1, COX15, TMEM135, CHIC2, NR1I3, NBEAL1, CDC14A, SRY, MRPS27, SMIM18, UMPS, HDAC1, ZNF766, SLC37A1, MPDU1, SPO11, VPS54, CALB1, TEX13A, SLC6A6, MAPT, ZHX1, PTH2R, ZDHHC12, RPL6, ASGR2, SCLT1, VPS25, SLC38A10, ZSCAN26, CBLN3, GOLGA8O, SMIM43, IRF9, MYL5, OSBPL9, FASTKD5, DTYMK, PEX19, MRPS28, FAM76B, SAMSN1, FAM107B, INIP, EPGN, MORC2, CHTOP, OOSP2, NAIF1, ALG9, S100A13, LDHA, GRIPAP1, HSFY2, MLLT3, ERG, COPG1, SH2D4B, GTF3C5, SULT1C2, KLRF1, ISG20, PSMB11, RB1CC1, WBP2NL, IFNA2, SPDYE4, NAA30, ATG14, HSPA12A, MYSM1, NOP10, XKR4, EDEM1, MIMS1, INSL4, CUL5, LETMD1, RNF183, YIPF2, STAP2, THOC2, ITPK1, SARNP, P3H4, AWAT1, NDUFS6, HLA-F, RNMT, POLR3F, KRABD4, DMD, NAA25, ECHDC1, SPMIP9, ZDHHC7, WBP2, PPT1, ACYP1, DBP, NXT2, PRP4K, CMTM2, RDM1, TMEM47, AMHR2, HPS5, CFD, GCN1, SPMIP3, RAET1L, XRRA1, ZNF653, FUNDC1, DIP2A, ARL13A, SDHD, NDUFAF6, TRIM5, NLE1, TIFA, HSFY1, STX18, PIGA, PRPF39, ODAD3, ASB1, FHIP2B, FNTB, NAP1L3, SAT1, ABHD10, ACBD3, CAT, PAIP1, ELOVL7, TP53I11, DLL4, DNAAF2, ZNF799, MED12L, BCAR3, RPP30, CCDC43, ZNF438, INTU, PLCB4, ZNF317, CLDN8, NRDE2, RPE, KANK2, KBTBD8, CFAP68, ECE2, CCDC157, UBE2D3, GPBP1, SYT17, CPT1B, SERPINF2, ANXA4, CMBL, TFF1, SLC37A4, SNAPC3

Column: supp_gr.257352.119_Supplemental_Table_S2.xlsx-Supplemental_Table_S2-Unnamed_2
Caption: Supplemental Material
Genes (1698): SPRED3, TSPY1, RIMBP2, MTURN, TMEM80, ZFTA, SPDYE6, NPY5R, POTEF, OSTM1, AFAP1L1, PIWIL2, CEL, SEMA5B, GRAP2, SMAD7, TESK2, TMED1, CSNK2A2, RAB12, KLRK1, NAGK, ZNF581, DDX27, TMEM60, DPH7, KLHL9, DEFB107A, IGFL4, CD3G, LARP7, SUCLG1, METTL22, NEK2, OR10W1, LIG3, ARHGAP32, ZFX, LAT, ARMS2, ADRA2A, COMP, RNF19A, LANCL3, SH3GLB2, KCNB1, SMAD6, PODN, RFNG, CHUK, DAPK2, NFRKB, TFAP2E, ZNF407, CCDC73, CINP, ENTPD1, PCSK4, IER2, LARP1B, RNFT2, MEOX2, KCNC3, TMEM232, STEAP1, EBF4, GAL3ST3, GRAMD1C, VCY, JPH4, SPIN2B, ISM1, BDKRB1, USP27X, BAZ1A, SOCS3, GID4, KLHL36, TERT, TXNDC5, MYOD1, CFAP70, ARL6IP4, FANCF, FN3K, ZCCHC7, POTEB3, CCDC27, CIMIP6, NFYB, HERPUD1, TMTC1, TMEM91, DHPS, PRR20D, FAM156B, NOP56, NFKBID, RIC8A, PLS3, EPDR1, ZNF3, SPATS1, PALB2, FXYD6, OAZ1, NUDCD3, RBM18, LONRF3, VCL, ZNF180, OTUD6B, ZNF260, TWIST2, PPP2R5D, NAA15, PLEKHH3, ARHGEF9, THRA, PAGR1, SMTNL2, SDR42E1, FKRP, PHLDB2, TNPO2, TAF1B, TCF7L2, OCEL1, GEMIN2, SLC16A10, PHOX2A, SNTG1, LRP3, WDR6, MECP2, ECEL1, CREB3L2, IL21, ARHGEF39, MDK, OR51E1, CHRFAM7A, FUT6, ABL1, FAM194C, EDN3, TFEC, SPDYE5, ADIPOR2, GNGT1, ADAMDEC1, ULK1, GNL1, DIMT1, GGT6, PNPLA6, TNS2, GCH1, CDH13, ARL15, ELMO2, VIPAS39, FUT5, ZNF217, EXOSC6, ZDHHC11, C10orf95, DOC2B, NFKBIE, NUDT14, ENOX1, KRT12, FAAP24, STPG3, SFI1, GSC, VAV2, FAM13C, ELAC2, PKLR, ERV3-1, STYXL1, FGF21, SLC3A2, DHRS4L2, ZNF283, CNOT11, GSE1, RAB30, OR7D4, PCNX2, RPS6KB1, NR2E3, FAHD2A, CCDC124, WFDC10B, RPGR, SPIN1, PPP1R1B, HOXA1, DYRK4, ILKAP, NBPF20, SLC25A1, LMBR1L, MSL1, ATG4D, LTBP3, SERGEF, ITIH1, ZNF227, SH3BP5, SPACA4, SUV39H2, NOD2, TESMIN, IPO11, PHEX, MITF, PAK1IP1, SIX3, POU2AF2, CD70, CREBL2, PLEKHM2, SMPX, SLC7A3, FBXO33, AGO1, PDLIM3, LGR4, SLC10A4, TMEM14A, NELL1, TIPE1, DSC2, MPLKIP, MB21D2, HSPB9, OLAH, NEUROG1, DPP9, FKBP7, ASB6, KRABD2, KCNH4, FBXO43, ZNF532, TAS2R9, EBF3, NRIP2, GOLGA6A, PSMD7, SARM1, PRR20A, PARP8, CSRNP2, PRR20E, ABCC3, SLC22A15, OSBPL7, TMEM74, SNX25, RHOU, HMOX1, VRK2, C4orf33, C3orf52, TMEM86A, APOL6, IZUMO2, G6PC3, TOX2, RTEL1, PISD, KCTD11, ZNF445, KDM6A, CDIPT, HCRTR1, LIAT1, PGPEP1, FSCN3, ZNRF4, HELLS, TRAK2, MROH8, GPATCH2, SUB1, POLL, OTUD7A, TRIM60, DZIP1, FAM171A2, UBE4B, CATSPERD, NMUR2, FSCB, PRSS54, EMX1, EFHB, TCHHL1, HTR3A, AMFR, TIPE2, FBLN1, NOL7, MTHFD2, LRRC43, KRT222, TSLP, RPLP2, OR7A5, SELPLG, CEBPB, C1orf116, SPAG17, MXD3, CSNK1G3, DBF4B, ADGRG5, UBAP2L, RECQL4, HNRNPDL, TMEM260, GPR156, ANKRD42, IVD, FBXO16, FCRL6, SIRPA, GRB7, C20orf203, STRN, RTP1, SNX22, GBX2, OR2L2, GATA1, ZNF444, ADAM20, RELB, NIT1, PCDH1, GPRC5B, RMND1, DBNDD2, PPIL3, TTLL12, ADORA1, MEX3B, CACNA1C, RHOXF2, EPHB4, SLC25A37, BEND7, EIF1AX, MCC, FCRL4, WIPI1, IL4I1, LRRC74A, ERCC6L2, RBM26, IKBKG, SLC25A47, NAPA, DUSP11, SDF4, FBXL13, SLMAP, SUGP1, ELOVL3, GLS2, NAPB, RHOF, SLC4A1, TMEM230, GRK5, ZYG11B, PTPN23, EML3, WSB2, ZAR1L, REPS2, ZNF668, CCDC125, TMEM74B, DGCR6L, POLR2I, RMP64, CAMSAP3, C9orf57, RNF220, OTULIN, PNLIPRP3, LYPLA2, RHOV, MAPKAPK3, DDTL, CWH43, KAT7, DDX56, C15orf62, ARHGAP20, PLEK2, GP2, CCDC89, RORC, NUCB1, CCL22, ASAH1, ISL2, PPP2CB, NAB2, C1orf210, XPNPEP3, ZNF714, SPMAP2, DDX50, TUBG1, CNKSR1, PCMT1, MORF4L2, NYAP2, MPPED1, TRIB3, LRRN4CL, RPL14, HUNK, OR4A5, PRIM1, PRDM15, CHURC1-FNTB, APOBEC3A, SREBF1, ARHGEF38, POTEC, FBXL15, RPS10, DAND5, LGI1, LRRFIP1, DSEL, RPL7L1, APOLD1, RUNDC3A, GAREM2, PTGES, SPATA31C2, PKNOX2, SETSIP, PHLDA1, CABP5, REEP1, ATG9B, HLCS, IGF2BP2, RNF207, HSPB7, MAEL, FKBPL, LCNL1, OR52N5, GPRIN1, ARB2A, ZMYM5, DOK1, DNTT, JAKMIP2, C15orf61, ZNF571, EEF1D, SHROOM3, CKB, ISYNA1, SERTAD2, DEXI, LRRC61, ICAM5, FBXL19, ADGRA2, ATP8B3, ARIH1, GTF2H2C, STK3, PDXK, ZAP70, EPHA2, CFAP95, ASB15, SPI1, TBX3, FXYD2, NXNL2, OR51D1, FHIP1B, SIGLEC11, KIAA0930, IL12RB1, FUOM, TMEM163, MRPS25, PKN3, WNT3, SLC16A11, ZNF644, SMIM21, TECPR1, CBX7, CYP4F11, GLYATL1, PPP1R14D, EBF1, NIN, CD1A, ZBTB14, CCDC184, TIMM8B, BOLA1, CLVS1, HPSE2, ABCF1, TRIP13, RFXANK, BOK, ZNF559, GOLGA6C, RALGPS2, MYADM, S1PR5, FIG4, VWC2, ANK1, SLC16A12, CYGB, SNX15, CTSO, PINLYP, ZNF573, DCXR, SNAP47, MUC17, EPHA6, ZNF667, HSD11B2, TTLL7, SMUG1, RBM44, CHRDL2, CHD8, HOXD4, LEF1, MAN1A1, ZNF474, TNFSF13, GOLGA6D, MAP3K19, VWA5B2, PPP1R3A, LMLN, TREM2, LMX1B, FRMPD2, NGEF, REEP2, BRAP, ANKS4B, GEMIN4, KLRC4-KLRK1, DDX55, OR2L13, PDLIM4, TRIM15, OR13A1, REEP6, SCLY, BANP, FAM78A, ZNF551, PCDHB2, VANGL1, AGO3, TMC4, TMPRSS11A, KCTD14, MED25, DMTN, CGN, ZNF77, MZF1, TAF1, ASB14, GRHPR, SAC3D1, SPDYE2, SLCO5A1, TNFRSF8, ZBED5, NUDCD1, MLLT10, FURIN, LRRC27, HACL2, TSPY2, NKAPL, HSP90AB1, MYOG, SPRY4, GOLGA6L9, GNG13, GPR135, RPTOR, TRAF4, ZNF34, ARHGEF4, ROPN1L, OR5B2, ERLN, ATP13A4, HNRNPF, DICER1, CDK13, ZNF804A, CEBPA, NINL, PRR14, B4GALNT4, PDPN, TLX2, ZNF121, ZFP91, NUTM2B, MAOA, DHX40, PIK3CB, MEX3C, CXCR4, POTEE, LMNB2, CSGALNACT1, SAYSD1, C1orf167, CACNB1, PDHA1, SPATA32, PIK3CG, SPIDR, SSTR5, MAVS, C6orf141, KCNT1, TRPA1, FOXO4, EYA4, SRSF4, TIFAB, HOXD3, CTU1, NAXE, PASK, DRAP1, SLC47A1, TEX11, EIF1, TRIM69, DYNAP, FRAT1, ZNF329, USP14, DEFB121, GPRIN3, TLE4, RGS22, C1orf216, SLC30A2, DUSP14, LCE3C, AGO4, BCL3, CLCN4, CCDC87, RHBDL1, ZNF524, RBM38, LARP1, ZNF442, CKAP4, MEIOC, CDC42EP1, PRDM4, FUT3, FLYWCH1, OR7D2, ITGA11, POTEB2, CSNK1D, C2CD4D, SBNO2, ALYREF, LRRCC1, PTRH2, DHRS4, RINL, RPL36A-HNRNPH2, BIVM-ERCC5, TBC1D12, LRRC20, FBXO5, GSX1, FAM156A, C22orf39, SPATA12, C8orf44-SGK3, ARHGEF3, ASMTL, MORN5, TEX38, CDH20, PITX3, KLB, SYNPO, TRMT10B, SUN1, BCL9, COX8C, CSNK1G2, RNF112, NELFCD, ARMCX4, ICA1L, MDFIC, RNASE12, ENTPD6, FBXO32, CHD6, RHOXF2B, STARD10, TAF1L, PDE4A, SERPINB2, C9orf152, CTDSP1, POTEH, DMRTA2, SPATA31A5, TMEM40, UBE2QL1, PAX2, TGFB1, IGFBP7, ZNF345, TP53, CGA, ENTREP1, SCGN, ZC3H12D, POTED, ALDH3B2, MOV10, SGCZ, SERPINB8, ELK4, EIF1AY, POTEB, SDCBP, PCBP3, PPP2R3B, PTPRJ, PRPSAP2, TFPI, IFITM5, ZNF846, FOLR3, AVL9, NUMBL, PASD1, EIF1B, RCOR1, KLF12, ASPHD2, SPATA31C1, WDR64, CUBN, CNR2, GCM2, WWC3, PTCHD3, PRH1-TAS2R14, PHC2, ZNF707, KPNB1, TYMS, GTF3C2, HRNR, STK4, R3HDM1, HTR4, TMPRSS11F, CUL4B, GINS2, ZDHHC3, PLEKHM3, BTBD16, XXYLT1, TRMT1, SH3TC1, ATAT1, PITX2, GPAM, TRPC3, MYBPC2, FUT7, METTL21C, PHF12, SAMD11, DOC2A, ZSCAN2, B3GALNT2, NEU3, IFNA13, DNAJC4, ZDHHC18, TTLL3, DMRTC2, MNAT1, PDAP1, AGT, SLK, GRM3, DNALI1, SLC60A2, PANK2, CPNE5, UBAP2, SH2D1B, DRP2, GMPR2, AASDHPPT, CCBE1, CCT8L2, IDE, ZNF280C, IDS, VASH1, LRRC56, HOXA4, NCEH1, YPEL3, DUSP9, NUDT4, SPDYE2B, AVPR1B, BTN3A1, RPL36A, COX7A2, IER5, SLC25A28, SLC23A2, ETV4, MRTO4, AMN1, PLK3, FAM81A, PERM1, PCSK7, PIGQ, DNASE2B, CFAP90, TRIM9, RNF122, IWS1, NTAN1, PARVB, OR2S2, OSGIN2, CCDC78, BHLHE40, SNX12, RANGRF, DPH2, FXYD4, NPAS2, NAA60, CCNJ, SYCE1, DPP8, DUS4L, PARP6, LRRTM1, ARAF, TNFRSF10B, SETD1B, PHF3, PELP1, KRTCAP2, FLYWCH2, ZNF491, CATSPERQ, ANGPT4, TAF2, MEOX1, PSMD6, USP22, TOPAZ1, SAE1, FASTK, PHGR1, WDR36, TNFSF13B, RRAGA, SPATA6L, PMEL, FCRLA, MAML1, VAMP4, ANKMY1, LSMEM2, GRK6, POLR1B, TLK1, TGFB1I1, SCNN1A, HDX, SLC19A2, CACNA2D4, ZDHHC14, JPH3, ASB3, DRC2, TCF19, SGK3, PRKCZ, WRNIP1, HARS2, ODF2L, PABIR1, NKG7, GCC1, SH2D1A, PPP1R17, KIAA0232, TMEM168, RUNX3, GJB3, PLPPR4, EVA1A, ERCC4, TPO, TMEM265, SOCS5, KLHL20, IGLL1, TCEANC, EBF2, ELMO3, KPNA5, LRRC45, RNFT1, SMARCA2, TPBG, HOMEZ, GORAB, POTEA, NFKBIL1, VPS35, KLC4, LRRC4C, CTNND1, EIF2AK3, CRISP3, TSLIG3C, PRMT8, TFAP2B, KCNA5, SERPINA10, FASTKD2, MSANTD1, DDT, SCRN3, TSC22D1, PML, RALGDS, PI4KB, ZNF548, BNC1, BEND4, BID, JAK2, ALG14, WDCP, UBA1, STEAP1B, CDC25B, FAHD2B, SULT2B1, TMCC1, KLF8, PPP2R5B, MCCD1, TRMU, MAP1LC3A, FADD, PRDM8, TNXB, GTSF1L, OCRL, MOSPD3, CDKL1, GPR132, CD46, VCY1B, TMCO1, PANK1, ACP5, EFNA1, UPRT, SPHK2, RPS19, CCDC134, INSL6, ZMYM2, FRMPD4, NEIL2, NRDC, TOMM20L, SUMF2, CNTNAP1, IGSF9, SOX9, SEMA4B, NRSN2, BZW1, EIF4E1B, SLC39A13, PTH2, DNAAF19, SNX21, ZNF697, HLA-DPB1, GOSR2, HNRNPK, SLC15A4, CHRNA4, NLK, PLSCR2, USF2, BCAS3, CARD11, SLC34A3, SLC6A20, OLIG2, LELP1, MTMR1, DEFB107B, ST18, CHTF8, PROX1, SMAD9, FXYD5, SPATA31H1, ZSWIM8, ARHGAP12, KCNA3, RNF10, ZNF646, RAB7B, OSGEP, GPC1, C10orf67, PLXNB3, FRMPD1, ZNF382, SFT2D2, ACSM5, TIMP4, METTL25B, ANKRD6, ZNF554, RXFP3, CCDC169-SOHLH2, SYT9, KCNA7, GPATCH11, NUFIP2, GGPS1, OSBPL3, ITM2B, COPRS, NR4A1, SRM, GKN1, NPEPPS, AKAP10, HOXC4, TTBK1, ONECUT2, CEP112, KDM6B, NANOS1, RXFP2, CSMD3, PLEKHA8, MAP3K10, OR2AG1, DDX43, CEP83, PRR20C, HOXB1, TPM3, HJURP, ADAMTS7, LMNTD1, NDOR1, XKR8, RCOR2, THAP10, ACSM3, DPY30, FRMD3, PTK6, PTBP3, ZG16B, HAS3, MATK, LDLRAP1, TOR4A, GTSE1, CHURC1, FBXW2, FBXO39, CNPY3, BTBD8, RXFP4, SLC8A3, SPATA31A6, OTOGL, GTPBP2, PIK3R6, LHX9, PRDX6, HMX1, COX7B2, RPL38, ABCD1, FAAP20, DEAF1, WIPF3, TNFAIP8L2-SCNM1, INSIG1, HIC2, TMUB2, SETMAR, MTF2, CYP39A1, ZC3H7B, TRIM67, PSMG3, CYP2C18, LAMTOR5, IL17D, TIMM17B, CRYBA1, KDM5D, ZACN, PDCD10, ZNHIT6, PANK4, FBXO15, LHX3, UIMC1, ALDH3A2, N4BP2L1, KATNAL2, ZNF281, SPRYD3, XPO1, MYCBPAP, LATS1, TMEM38A, CCDC71L, RORA, GLMP, GOLGA6L10, SPON2, PEX39, TSPY3, SEC11C, NRBF2, RSPH4A, FXYD6-FXYD2, TSPYL2, PSME4, ZNF850, ADAMTSL5, RGS7BP, YY1AP1, LRRC25, CIDEA, HRH3, NIF3L1, TPD52L3, FFAR1, C10orf62, PRAMEF26, WDR25, PITX1, OR56B4, TSPO2, ASB13, LDLRAD2, CFAP46, CSMD2, TBC1D30, MYCT1, CRLF1, NR1H4, IRF4, MTFR1, OR2J2, AMER2, SLAMF1, DISC1, RHEBL1, SLC26A11, PLEKHA4, ARMCX3, PRR20B, UBE3A, EMD, BIVM, RASL11A, TGIF2LX, C11orf16, GTF2H2, HSPBP1, EXOC6B, NFATC1, FGD5, LYL1, GLYAT, TRIM35, ADH7, BAHCC1, ADAT3, FBXW11, ASAP3, CCR8, BRI3, ZBTB18, FBXO6, JUN, FCER2, UNC93B1, FADS6, RAPH1, C12orf42, EIF2B1, CACNA1D, ZNF555, VARS2, FOXN1, ZNF516, SERPINE3, TEN1, MNX1, ANKRD33B, PRKX, CCNK, NOVA2, KLHL12, WDFY4, USP12, TAF7L, SLC1A4, CIART, SMARCA1, FHIP1A, L3MBTL2, NPM1, COG7, ANKRD33, DEPDC1, BZW2, GPRC5C, CUTA, TMPO, ATP8A1, LAMC2, AMBN, FNDC4, ALS2, DIAPH1, FPGT-TNNI3K, ZNF488, DNAJB12, ZNF843, ZPBP, TRPS1, GPSM3, PRR12, ELL3, GSN, TTPAL, PDE12, ZNF219, CHST3, OR4C12, LIPI, FOCAD, PI4K2B, CERKL, SCARF2, AHRR, NHLRC4, MYCN, TRAPPC10, GDF6, ABHD17C, ZNF852, EN2, LURAP1, LTN1, GRTP1, GIPC3, ZNF699, SOCS7, MGME1, ERICH2, MRO, RACGAP1, YWHAQ, RNF208, SUN5, PGM5, CTDSP2, PRR7, PPCDC, AK8, FAM9B, NFAT5, PLA1A, HS3ST3B1, LNP1, BPIFA3, TIMMDC1, ERMAP, HYPK, E4F1, RHOBTB2, DTWD2, TSLIG1, SYT6, PRAMEF15, CLK2, RGS3, EFCAB6, CDK2, POTEG, BAG5, LIN7A, TUBG2, EYA1, DNAJC24, SCIMP, FOXP3, L2HGDH, LIMK1, DCUN1D4, RFC5, TNP2, LRRC15, DENND3, MRPL20, CNOT6, FAM153A, GGA1, MRGPRE, FUT4, DYNLT5, CENPP, NR4A3, LRRC14B, PPAT, BAZ2A, ERGIC3, SLC6A9, ZNF507, SPATA1, FCRL5, IL3RA, ACACB, FAM124B, TMEM216, ARHGEF28, VGLL4, SLC25A40, OR6A2, HIP1, SIGLEC15, GPR137, MTRFR, AMPD3, RHNO1, USP1, GOLGA6B, CCDC28B, FNDC3B, VWA3A, SLC35F5, CDT1, DNHD1, PLXNA3, TP53AIP1, ZKSCAN1, KICS2, LYPLA1, CTNND2, NCKAP5, SLC38A11, ACSBG1, QKI, CNPY3-GNMT, NR6A1, SLC35E4, CBY3, HK3, ALOX5, C1orf74, CYTH2, PRAMEF4, USP45, ZBTB33, ZNF502, ABHD14A-ACY1, KLF4, LHX6, RAVER1, TNFRSF25, ABTB1, SLC25A27, YRDC, OR56A1, NTN3, SYP, UPK3A, CLCF1, ANO2, PLPPR5, CNPY1, PRAMEF11, EDEM2, PRAMEF25, RBM20, PRX, PMEPA1, HMGN5, HS2ST1, KCTD10, MRPS6, BCR, ANKRD65, PRM2, JTB, ATOSB, KCTD15, OAF, SPESP1, TAF1D, SPATA31A3, ERAP2, DEPDC1B, ANKRD45, ARHGEF26, ADGRF4, SLC46A2, SLC17A1, HOXB13, ST6GALNAC2, OMG, REPIN1, RPP25, C1orf56, TOP6BL, SPATA2, AGPAT2, INPP5E, IL13RA1, PAX1, SREBF2, SHROOM2, PSD4, IL13, NBR1, CD1E, ANKRD55, MBD2, SLC35F4, USP44, VIT, SOX30, GOT1L1, TAF4B, CMC4, KANSL2, HCN3, USP35, VANGL2, CUX1, PRICKLE2, PDE4C, MSRA, SPATA6, CD164L2, TOP1MT, ANKFN1, SAMD13, COL17A1, TXNDC12, KHDRBS2, PCDH11X, LETM2, NRF1, FLII, HDAC7, NYX, ADAMTS16, ZNF862, TP53BP2, GDF7, IQSEC2, TMEM52B, PABPC4L, PALM2AKAP2, AIM2, SLC35B1, EMSY, NWD1, GOLGA6L4, IP6K3, ABCC8, SMIM9, SCO2, HSD17B12, CHRNA1, PJA2, HEPH, DBNDD1, ALLC, HCN4, SETD7, NFXL1, PPP4R4, POTEM, SPATA31A7, BARHL1, SLC2A14, GALR1, TCF25, IL20RA, TRH, TRMT2B, PTOV1, TIMELESS, C19orf33, GP9, L3MBTL1, OAS1, SYTL1, ASPHD1, PHF7, GDAP2, MCM3, SRPK2, TTC9, RGL4, PCDHGA4, TSPY10, VAX1, PRKAG3, CMPK1, NOP16, TMEM225B, CNNM2, MUC16, TXNDC2, ZSCAN21, KLF6, CHD5, WFDC11, HNRNPUL1, SPAST, RGS20, CORIN, C6orf89, ZSWIM1, LYPD6B, USP6NL, TTLL10, FSIP1, PHF19, ZFYVE19, TJP3, PLPP6, NDUFB10, PPIB, TRNP1, XRCC1, SUGCT, BIRC6, BTC, SLC2A13, KHDC1, DMRT3, C14orf180, KBTBD3, RPLP0, KIRREL2, SCAI, RNF103-CHMP3, TMEM94, RASSF10, PCED1A, ZSCAN29, LMF1, UNC13C, CCKBR, RTF1, COMMD6, KLHL21, RRP36, NSUN6, C1orf94, C16orf95, PLXNC1, PAX8, ZSWIM4, S100Z, HES3, DNAAF9, SSU72, CANT1, STEAP4, NRCAM, COX6B2, MEGF9, GIPC1, SLC4A8, DENND6B, MAS1L, CCDC17, ATXN2, ORAI1, MAP3K4, C8orf34, RUBCN, ASCL1, PPM1L, WFS1, WAC, ASB8, DHX33, ZP3, FPGT, MRPL3, CDC25A, BBS12, CCSER2, RGS19, DAB2IP, POR, ZFR, AAMP, GPR61, BLOC1S4, CLRN2, FRAT2, LINC02210-CRHR1, PRICKLE1, KITLG, CD44, SYNGR2, SLC28A1, RNF213, CSRP2, OPRL1, ZFY, LRRC55, BRCA2, CHD1L, KDM4D, NKRF, DEPTOR, RAB37, CAPN7, DGCR6, SCRT2, ZCWPW1
